Paper: PMC3741329
Gene lists read by software from the paper's tables and supplementary files (Rummagene). Names were converted to human gene symbols, whatever the organism studied; row order is not kept.

Column: pone.0071147.s006.docx-0-Genes
Caption: (AIC) and the Bayesian information criterion (BIC) in MEGA and jModelTest, version 2 [57] (**Table S5**)  Best-fit models of mitochondrial protein-coding genes evolution in Hucho taimen . (DOCX)  Click here for additional data file
Genes (8): MT-CO3, MT-ND5, MT-ND4, MT-ND4L, MT-ND3, MT-CO1, MT-ND6, MT-CYB
